Source: Rummagene, which extracts columns of genes from supplementary tables. Genes are given as human symbols even where the study used another organism, and not in the table's order.

Genes (19): YTHDC2, METTL16, YTHDF1, RBMX, METTL3, ZC3H13, RBM15, IGFBP3, HNRNPA2B1, WTAP, YTHDC1, METTL14, YTHDF2, RBM15B, IGFBP2, IGFBP1, YTHDF3, FMR1, HNRNPC
Column: Table1.DOCX-0-m6A
Caption: Click here for additional data file

Paper: PMC9204524
